Paper: PMC9792322
Source: Rummagene, which extracts columns of genes from supplementary tables. Genes are given as human symbols even where the study used another organism, and not in the table's order.

Column: 12014_2022_9389_MOESM1_ESM.docx-0-Protein; 12014_2022_9389_MOESM1_ESM.docx-1-Protein
Caption: in both healthy control subjects and critically ill sepsis patients are shown for ICU Day-**1**  Additional file 1: Table S1. Protein function. Table S2. Median plasma expression of the top classifying proteins from sepsis patients for ICU Day-1 and ICU Day-3. Table S3. Correlations of dynamic change (Day 3 minus Day 1) between normalized plasma protein expression and sepsis patient parameters
Genes (41): ANGPT2, ASGR1, CCL20, CCL23, CHI3L1, CNTN5, CPA2, CTSD, CXCL13, DAG1, DSG4, ELOA, FGF21, FGR, GALNT7, GDF15, HAVCR1, IL10, IL4R, IL6, ITGAV, MSTN, NBN, NPM1, NTRK3, PLAUR, PLXDC1, PRTN3, PVR, S100A11, SPINK1, SPP1, SRP14, TIMP1, TNFRSF10A, TNFRSF11B, TNFRSF1A, TPP1, TUBGCP5, VSIG4, WFDC2

Column: 12014_2022_9389_MOESM1_ESM.docx-2-Unnamed_0
Genes (23): ANGPT2, ASGR1, CCL20, CCL23, CHI3L1, CPA2, CXCL13, ELOA, FGR, HAVCR1, ITGAV, PLAUR, PLXDC1, PRTN3, S100A11, SPP1, SRP14, TNFRSF10A, TNFRSF11B, TNFRSF1A, TPP1, TUBGCP5, WFDC2

Column: 12014_2022_Article_9389.nxml--Protein
Caption: proteins were identified on ICU Day-1 (Table 2) and 26 leading proteins on ICU Day-**3**  Median plasma concentration of the top 26 classifying proteins, ICU Day-3TIMP1IL4RAPRTN3UPAROPNCHI3L1ST2TNFRSF10AVSIG4ANGPT2NTproBNPGDF8PVRGCP5NTRK3ITGAVWFDC2CXCL13GALNT7KIM1TNFR1SPINK1ASGR1CNTN5PLXDC1NPM1
Genes (24): ANGPT2, ASGR1, CHI3L1, CNTN5, CXCL13, GALNT7, HAVCR1, IL4R, ITGAV, MSTN, NPM1, NTRK3, PLAUR, PLXDC1, PRTN3, PVR, SPINK1, SPP1, TIMP1, TNFRSF10A, TNFRSF1A, TUBGCP5, VSIG4, WFDC2
